Gene lists read by software from the paper's tables and supplementary files (Rummagene). Names were converted to human gene symbols, whatever the organism studied; row order is not kept.

Genes (51): ANP32E, ARHGAP28, ARID4A, ARK2N, ATG2B, BBS7, C16orf86, CBX1, CCDC97, CEP135, CEP250, CEP68, CLMN, DAPK2, DLG3, EPB41L1, FLYWCH2, GGT7, GNAI1, GSTP1, GTF2A1, HID1, HMGN5, KCTD14, MEN1, MYO18A, NGLY1, NMT2, NSFL1C, NTHL1, PAFAH1B3, PDE2A, PHC1, PHYHD1, PLCB1, PLPBP, PRKAB2, PRPSAP1, PRR14, RALGAPA1, SACK1F, SBF2, SMC6, SNX15, SOS2, TANGO6, THAP11, THAP12, TRIM2, UBR7, ZC2HC1A
Column: 41467_2023_37211_MOESM9_ESM.xlsx-F6b_Protein_Down-genesymbol_deg

Genes (73): ABCC2, ACBD3, AGPS, ARFGAP1, ARFGEF2, ARHGAP1, ARSB, ATP2C1, BTBD2, CASTOR2, CERS2, CKAP5, CLUH, COPG2, CSDE1, CTPS1, CTSA, DBN1, DNM1L, EIF3B, EIF3J, EIF3M, EIF4G1, ETF1, GALNT11, GCC1, GCC2, HDLBP, HM13, IRAK1, LACTB2, MAGED1, MAP4, METTL2B, NAA50, NEFL, NEU1, NOL6, NT5C3A, NUCB1, NUFIP2, OCRL, OTULIN, PAAF1, PDCD11, PDZK1IP1, PEX14, RAB3GAP1, RAB3GAP2, RASA1, RB1, RPLP0, RPS15A, RPS17, RPS18, RUFY3, SERINC3, SLC22A5, SPATS2L, SPINT1, SRC, STRAP, TMCO1, TNPO3, TPMT, TRIP13, UBAP2L, UBE2H, UEVLD, VPS45, VPS50, VPS53, WIPF3
Column: 41467_2023_37211_MOESM9_ESM.xlsx-F6b_Protein_Up-genesymbol_deg

Genes (15): CDH16, CES3, CPEB3, DLC1, EFNA5, EPHA6, MAPK9, NR6A1, PDK4, PTPRJ, RAPGEF5, SERPINA1, SLC5A1, TGFBR3, ZBTB16
Column: 41467_2023_37211_MOESM9_ESM.xlsx-F7a-label_plot

Genes (193): ABCC1, ABCC3, ABTB2, ABTB3, ACLY, ACO1, ACSL1, ACSM2A, ACSM2B, ACSS1, ADCY9, AFF3, AFG3L2, AFMID, ALDH18A1, ALDH1L1, ANKMY1, ANKRD33B, ARFGEF3, ARHGAP24, ARHGAP28, ARHGAP32, ARHGAP42, ARID5B, ARPC2, BAIAP2, BBS9, C3, CAMKMT, CARS2, CASP8, CCDC198, CCND3, CCSER1, CD24, CDH16, CEP70, CES3, CKB, CMTM4, CNKSR3, CNNM2, COL8A1, CPEB3, CRADD, CTBP2, CXXC5, DERL1, DICER1, DIP2C, DIXDC1, DLC1, DNAJC1, DNM1, DPY19L2, DYNC2H1, EDA, EFNA5, EIPR1, ELF1, EMX2, EPHA6, ERC1, F8, FAM219A, FMN1, FOSL2, FRMD3, FRMD6, GMCL1, GOT1, GPHN, GSR, GTF2IRD1, HECTD2, HK1, HSF4, IGF1R, INPP5F, IQSEC3, ITGA1, ITPR1, ITPR2, KCNC3, KDM1B, KHDRBS3, KIF13B, L2HGDH, LARGE1, LGI4, LIFR, LURAP1L, MALT1, MAP1LC3B2, MAPK9, MAPT, MIOX, MLLT10, MPPE1, MSH3, MTSS1, MXI1, NAMPT, NEDD9, NR6A1, OSBPL11, PAQR5, PAX8, PDE7A, PDK4, PDXDC1, PEBP1, PER3, PFKFB3, PGBD5, PHYHIPL, PHYKPL, PLEKHH2, PRICKLE2, PTPN3, PTPRF, PTPRG, PTPRJ, RAI1, RAPGEF5, RBM47, RERE, RHPN2, RNF152, RNF216, RPS6KA2, RPS6KA3, RRAD, RTN4, SBNO2, SCAPER, SERPING1, SETBP1, SETD3, SIK3, SINHCAF, SIPA1L3, SLC16A9, SLC22A4, SLC25A37, SLC2A1, SLC35F5, SLC38A1, SLC3A1, SLC5A1, SLCO3A1, SMG5, SNX10, SPATA18, SPSB1, SRSF4, ST3GAL1, ST6GAL1, STAT1, STAT3, STK32B, STON2, SUGCT, SYNDIG1, SYNPO, TACC1, TBC1D12, TBC1D4, TCF7L2, TET3, TGFBR3, TM7SF3, TMEM135, TMEM245, TNFRSF14, TRAPPC12, TRIM55, TSC22D3, UBE3D, UNC5D, UPB1, VEZT, WDR72, WWC3, YBX3, ZBTB16, ZFAND5, ZMYND8, ZNF254, ZNF395, ZNF680, ZNRF3, ZSWIM5
Column: 41467_2023_37211_MOESM9_ESM.xlsx-F7b-Gene

Genes (175): AR, ARID3A, ARID5A, BARHL2, BCL6, CEBPB, CEBPD, CENPB, CREB1, CREB3L4, CTCF, CUX1, DBP, DMRT1, DMRT3, DPRX, DUXA, E2F1, E2F6, EBF2, EGR1, ERG, ESR2, FOXA2, FOXH1, FOXQ1, GABPA, GATA2, GATA3, GCM2, GFI1B, GLI3, GMEB2, GRHL1, HAND2, HES1, HIC1, HIF1A, HINFP, HMBOX1, HNF1A, HNF1B, HNF4A, HNF4G, HOXA11, HOXB13, HOXB4, HSF2, HSF4, INSM1, IRF1, IRF6, ISL1, KLF2, KLF5, KLF9, LHX2, LIN54, MAFG, MAFK, MECOM, MEF2A, MEIS2, MGA, MSX2, MXI1, MYBL1, MYBL2, MYC, NEUROD1, NEUROD2, NFAT5, NFIA, NFIL3, NFKB1, NFKB2, NFYA, NHLH1, NR1D2, NR1H4, NR1I2, NR1I3, NR2C2, NR2E1, NR2E3, NR4A2, NR5A1, NRF1, ONECUT1, OSR1, OVOL2, PAX5, PAX6, PITX3, PKNOX1, PLAG1, PLAGL2, POU4F1, POU5F1, PPARD, PRDM1, PRDM15, PRDM4, PROX1, PTF1A, RBPJ, RBPJL, REL, RELA, RELB, REST, RFX1, RORC, RREB1, RUNX3, RXRB, RXRG, SCRT2, SIX1, SIX3, SMAD5, SNAI1, SOX1, SOX14, SOX2, SOX4, SOX5, SPZ1, SREBF1, SREBF2, STAT2, STAT3, STAT6, TBP, TBXT, TCF7L1, TCF7L2, TEAD4, TFAP2A, TFAP2C, TFCP2, THAP11, THRB, TP73, WT1, YY2, ZBTB12, ZBTB14, ZBTB26, ZBTB32, ZBTB33, ZBTB6, ZBTB7B, ZFP57, ZFX, ZKSCAN1, ZKSCAN5, ZNF136, ZNF140, ZNF143, ZNF24, ZNF274, ZNF282, ZNF341, ZNF384, ZNF423, ZNF449, ZNF460, ZNF528, ZNF652, ZNF682, ZNF684, ZNF75D, ZSCAN29, ZSCAN4
Column: 41467_2023_37211_MOESM9_ESM.xlsx-SF3b-c-TF

Genes (25): ARID1A, ARID1B, CUL3, FGFR4, FHIT, GOLPH3, HIF1A, IDH2, JAK2, MDM4, MECOM, MYC, NRXN3, OSBPL3, PBRM1, PRKCI, PTEN, QKI, RACK1, RB1, SETD2, SQSTM1, TET2, VHL, YY1
Column: 41467_2023_37211_MOESM9_ESM.xlsx-SF4-gene_symbol

Genes (8): C12orf57, C2, C3, C4A, C5, C6, C7, C9
Column: 41467_2023_37211_MOESM9_ESM.xlsx-SF4-name_tumorsubcluster

Genes (287): ABCC2, ABCC3, ABI3BP, ABLIM3, ACADL, ACMSD, ACSM2A, ACSM2B, ACTR3C, ADAMTSL3, AEBP2, AFDN, AGAP1, AGBL3, AGMO, AIG1, AK4, ALPK2, ANGPTL4, ANK2, ANXA4, ARHGEF28, ASTN2, BABAM2, BAIAP2L2, BEND7, BHMT, BHMT2, BICC1, BICD1, BIRC3, BNIP3L, C1RL, CCDC146, CDH2, CDH6, CDHR3, CES4A, CLDN10, CNKSR3, CNN3, CNTNAP3B, COL23A1, CP, CPEB2, CPNE8, CRADD, CRYL1, CRYZ, CSNK1A1, CTTN, CTTNBP2, CUBN, CYB5A, CYP3A5, DERA, DIP2C, DLG5, DMGDH, DNAH11, DNAH14, DNAH7, DNAJC22, DOC2A, DPP6, DPYS, DSCAML1, DYNC2I1, ECHDC2, EFNA5, EGFR, EGLN3, EHBP1, EHHADH, ENOSF1, ENPEP, ENPP3, EPB41, EPHA6, EPHA7, EPS8L2, ERGIC1, ERRFI1, EVA1A, EVA1C, EXPH5, FAM107B, FAM13A, FAM149A, FBXO16, FBXO17, FGF14, FGFR2, FHOD3, FOXP2, FTO, GALNT14, GAREM1, GAS2L3, GATM, GLIS1, GLIS3, GLYAT, GNG12, GNGT1, GPC6, GPX3, GRAMD2B, GRIP1, HAVCR1, HHLA2, HIBADH, HILPDA, HMGN3, HNF4G, HPCAL1, HPN, HSPA12A, HSPA4L, IFT74, IMMP1L, IMMP2L, ITGB8, KANK1, KANSL1L, KCNJ16, KCTD3, KIAA1671, KIAA1958, KIF21A, KLF6, L2HGDH, LACTB2, LGR4, LIFR, LOC102724197, LPCAT3, LRP2, MAOA, MAOB, MAP3K13, MAP7D2, MAPK10, MAST4, MET, MGST1, MTCP1, MTR, MXI1, MYOCOS, NBEA, NCKAP1, NDRG1, NEBL, NEK6, NEO1, NFIA, NLGN1, NNMT, NR1H4, NT5DC3, OSBPL10, OSMR, OXR1, P3H2, P4HA1, PAM, PARD3, PATJ, PAX2, PCSK6, PDE4D, PFKP, PGCKA1, PHKA2, PHLDB2, PHYKPL, PIK3CB, PKHD1, PKP4, PLCB1, PLEKHA1, PLEKHA5, PLIN2, PLOD2, PM20D2, POU5F1, PPP1R9A, PPP2R3A, PRELID2, PRKAA2, PRKN, PROS1, PRPF40B, PRUNE2, PTGER3, PTH2R, PTPRD, PTPRM, PUM3, RAB11FIP3, RAB17, RASSF6, RBKS, RBPMS, RERG, RETREG1, RHEX, RHOBTB1, RILPL1, RNLS, ROR1, RORA, RUFY3, SCMH1, SCN9A, SEMA6A, SGPP2, SH3YL1, SHANK2, SHISA9, SLC12A7, SLC16A12, SLC17A1, SLC17A3, SLC1A1, SLC22A2, SLC22A5, SLC28A1, SLC39A14, SLC3A1, SLC4A4, SLC5A10, SLC6A3, SNAP25, SNX10, SORBS1, SOX6, SPAG1, SPAG16, SPAG17, SPATA6L, SPIRE1, STK32B, STOX2, SUGCT, SULT1C2, SYBU, TBC1D19, TBC1D8B, TBL1X, TCTN2, TEAD1, TENM1, TFPI, TGFA, THSD7A, TIMD4, TLN2, TMEM176B, TMEM178B, TMEM232, TNS1, TOM1L1, TPM1, TRABD2B, TRPM3, TSPAN9, TTC28, TULP3, UBA5, UBE2D2, UGT2A3, UGT2B7, UQCRH, VEGFA, VEPH1, WASF1, WDR72, ZBTB20, ZBTB38, ZHX2, ZNF248, ZNF395, ZNF462, ZNF608, ZNRF3
Column: 41467_2023_37211_MOESM5_ESM.xlsx-1_Tumor_specfic_markers-Gene
Caption: by leveraging snRNA-seq, snATAC-seq, bulk RNA-seq, and proteomics data (Supplementary Fig. 2a). We identified **3**  Supplementary Data 3

Genes (938): ABCC1, ABCC3, ABCC8, ABCG1, ABHD12, ABLIM3, ABR, ABTB2, ACAP1, ACOXL, ACP6, ACSM2B, ACSS1, ACTB, ACTN1, ADAMTS10, ADAMTS15, ADAMTS2, ADAMTS3, ADAT2, ADCY10, ADM, ADNP, ADRM1, ADSS1, AFAP1, AFF4, AGO2, AGPAT2, AGTR1, AHDC1, AHNAK, AHNAK2, AICDA, AK6, ALDH1A2, ALDH2, ALDH8A1, ALDOC, ALOX5, AMPD3, ANGPTL4, ANK1, ANKRD13B, ANKRD33B, ANXA2, ANXA4, AOAH, AOC1, AP1G2, APBB1IP, APOLD1, ARF3, ARFRP1, ARHGAP12, ARHGAP22, ARHGAP25, ARHGAP26, ARHGAP42, ARHGEF10L, ARHGEF16, ARHGEF19, ARHGEF37, ARID3A, ARK2C, ARRDC2, ASB7, ASPHD1, ATF7IP, ATF7IP2, ATOH8, ATP11A, ATP2B4, ATP8B3, ATP9A, AUTS2, AXIN1, B4GALT5, BACE2, BACH2, BAHCC1, BAIAP2, BAK1, BARX2, BBC3, BCAN, BCAR1, BCKDK, BCL9L, BCO1, BCOR, BEST3, BHLHE41, BICD1, BIN1, BIN3, BIRC3, BLOC1S1, BNIP3L, BTBD16, BTG2, C11orf96, C12orf57, C15orf62, C19orf81, C1QL1, C1S, C1orf159, C1orf167, C6orf89, C8orf58, CA12, CA9, CABLES1, CAMTA1, CARTPT, CASP8, CAST, CASZ1, CAV1, CAV2, CAVIN1, CAVIN3, CBX5, CCDC40, CCL2, CCL20, CCL28, CCND3, CCR6, CCSAP, CCSER1, CCT5, CD24, CD2BP2, CD63, CD74, CD81, CD9, CDC20B, CDC42EP4, CDC7, CDCA3, CDCA7L, CDH3, CDK18, CDON, CDSN, CERS4, CES4A, CFAP418, CFAP90, CFL1, CHD1, CHD9, CHLSN, CIART, CIC, CIMAP1B, CIT, CITED4, CLASP1, CLDN4, CLEC16A, CLINT1, CLK4, CLN3, CMIP, CNGB1, CNKSR3, CNOT12, CNOT4, CNOT8, COL23A1, COL4A2, COPS8, COQ8B, CORO6, COX7C, COXFA4L2, CP, CPAMD8, CPEB2, CPNE8, CREB5, CREBL2, CRELD2, CRISPLD2, CRTAC1, CRY2, CSDE1, CSF1, CSNK1A1, CSNK1D, CSNK2A3, CST3, CTDSP1, CTNND1, CTR9, CTSD, CUBN, CUEDC1, CUL4B, CUX1, CXADR, CXCL2, CXCR4, CXXC5, CYP2J2, CYP3A5, CYREN, DAB2IP, DAGLA, DAP, DDIT4, DDX10, DDX11, DDX6, DEGS1, DELE1, DENND3, DEPP1, DERL1, DGKD, DHRS3, DHX37, DIAPH1, DIXDC1, DLG5, DMRTB1, DNAH5, DNAH9, DNAJA2, DNAJB1, DNAJB12, DNAJB6, DNAJC5B, DNASE2, DNM2, DNMT1, DOC2A, DOCK11, DPP9, DUSP1, DUSP23, DUSP6, DYNC1LI2, DYNC2I1, DYNLRB1, DYRK1A, E2F7, E2F8, EDC4, EDN1, EDN2, EEPD1, EFHC1, EFNA5, EFR3A, EGFR, EGLN2, EGLN3, EHD1, EHD2, EIF1, EIF2S3, EIF4EBP1, ELF3, EML2, EMP1, ENKUR, ENO2, EPHX3, EPS8L1, ERCC4, ERGIC1, ERRFI1, ETF1, ETS1, ETS2, EVA1C, EXT1, FA2H, FAAP20, FABP6, FAH, FAM107B, FAM111B, FAM174A, FAM174B, FAM20C, FBXL16, FBXO17, FBXO32, FBXW11, FCMR, FGD4, FHIT, FHOD3, FKBP5, FLNA, FMN1, FMNL2, FNDC3B, FOLR1, FOSL2, FOXJ2, FOXK1, FOXP2, FOXS1, FRMD4A, FUS, FXR1, GADD45A, GAL3ST1, GALNT10, GAPDH, GARS1, GAS2L1, GAS6, GATM, GDF15, GIT2, GNA13, GNAI3, GNB2, GOLGA7B, GOLM1, GPC1, GPIHBP1, GPRC5C, GPSM2, GPX3, GPX4, GRHL2, GRIK4, GSE1, GSG1, GSTO2, GSX2, GTF2IRD1, GTF3C6, GYG1, H2AC12, H2AC17, H2BC13, H3-3B, H6PD, HARS2, HAVCR1, HCFC1R1, HDAC7, HDGF, HEG1, HES4, HINT1, HIP1, HIPK2, HJV, HK1, HK2, HLA-F, HLX, HMGN4, HMMR, HOOK2, HPCAL1, HROB, HS1BP3, HSF4, HSPB8, HUS1, ICAM1, IER3, IFI16, IFNGR2, IGF1R, IGFBP3, IGFBP4, IL1R2, IL1RAP, IL23A, IL36R, IL4I1, IL4R, INSL3, INSR, INTS3, IPO7, IRF1, IRF2BP2, IRX3, IRX5, ISOC2, ITGA3, ITGBL1, ITPR2, ITPR3, JADE2, JAG1, JAK1, JAK3, JPH3, JPT2, KAT8, KAZN, KCNIP1, KCNJ1, KCNK3, KCNK9, KCNMA1, KCNQ1, KDM7A, KHDRBS3, KIAA1217, KIAA1671, KIF20A, KIF3C, KLF11, KLF2, KLF7, KLHL36, KMT2D, KRT32, KRT78, KRT8, KRT80, KSR1, LAMA3, LAMA5, LAPTM4A, LBHD2, LBR, LEPROTL1, LGALSL, LHFPL7, LIMA1, LITAF, LMNA, LMTK3, LMX1A, LOC112694756, LOC400499, LOX, LOXL2, LPCAT1, LRP1, LRP5, LRP8, LRRC25, LRRC28, LRRC75A, LRRFIP1, LTBP1, LTBP3, LTBP4, MACC1, MACROH2A1, MAD1L1, MAFF, MAFK, MAGI2, MAP1LC3B2, MAP1LC3C, MAP3K6, MAP3K8, MAPK9, MAPKAPK2, MARCHF2, MARCKS, MAT2B, MATCAP1, MAZ, MB, MCM5, MDH2, MED15, MEF2A, MET, METTL27, METTL2B, MGAT1, MGAT3, MGLL, MGRN1, MGST3, MICAL3, MICALL1, MIF, MKLN1, MLXIPL, MMRN2, MN1, MORC4, MPV17, MPZL1, MRPL33, MRPS18A, MT2A, MTCL2, MTCL3, MTFP1, MTREX, MTX1, MUC1, MUC3A, MVK, MVP, MX1, MXI1, MYADM, MYC, MYEOV, MYH9, MYL10, MYL6B, MYO10, MYOCOS, MYOF, N4BP1, N4BP3, NAMPT, NAV2, NCAM1, NCOR2, NDE1, NDFIP1, NDRG1, NDUFAF6, NEDD4L, NEFL, NEMP1, NENF, NETO2, NEURL1B, NFAT5, NFE2L1, NFE2L3, NFIA, NFIC, NIBAN1, NIBAN2, NIPA1, NMT1, NNMT, NOD2, NOL3, NR3C1, NR4A1, NR4A2, NRN1, NRN1L, NSFL1C, NTNG2, NUP62, NUPR1, NXNL2, OAS3, OBI1, OBSCN, OCA2, OGDH, OLIG1, OPRM1, OR1M1, ORAI2, ORAI3, OSBPL5, OTOS, OTULIN, P2RX7, P3H4, PADI1, PAG1, PARD3, PARD6B, PAX2, PAX8, PBX4, PCDH1, PCDHGC3, PCSK1, PDE4D, PDIA5, PDLIM1, PDLIM4, PELO, PER1, PERP, PFKFB3, PFKL, PFKP, PGGHG, PHKA2, PHLDA1, PHLDA3, PHLDB2, PHPT1, PHRF1, PHYKPL, PID1, PIK3R1, PIM1, PKDCC, PKM, PKP1, PLAAT4, PLCB1, PLCH1, PLEC, PLEKHA2, PLEKHG4, PLEKHG6, PLOD2, PLXNA4, PMAIP1, PMEPA1, PMVK, POFUT4, POLR1G, POLR3B, POP5, POU3F3, PPARGC1A, PPCDC, PPFIA4, PPIP5K2, PPL, PPP1R15A, PPP1R37, PPP1R3C, PPP1R3D, PPTC7, PRKAG2, PRKN, PRKX, PRPF31, PRSS16, PRSS36, PSD4, PSMA1, PSORS1C1, PTMA, PTPN1, PTPN12, PTPRE, PTPRF, PXDC1, PYM1, RAB11FIP3, RAB26, RAB40C, RAD51AP1, RAP2B, RAPGEF4, RAPSN, RARA, RARRES2, RARS1, RASA3, RASAL1, RASEF, RASSF4, RBM43, RCAN3, RETREG1, RFX2, RGS12, RGS14, RHOG, RHOQ, RHOU, RIF1, RIOX2, RIPOR1, RIT1, RNASE2, RND3, RNF187, RNF215, RNF220, RNF227, RPL41, RPUSD4, RRAD, RTN4, RUNX1, RXRA, S100A10, S100A11, S100A2, S100A4, SALL1, SAP30BP, SASH1, SBNO2, SCARB1, SCD, SCO2, SDK1, SEC61G, SEMA3C, SEMA4B, SEMA4D, SEMA5B, SEPTIN9, SERINC5, SERPINE1, SERPINF2, SERPING1, SERPINH1, SERTAD2, SETD7, SFI1, SFTPD, SFXN1, SGCD, SH3BP4, SH3GL1, SH3TC1, SH3TC2, SHANK2, SHC1, SHH, SHISA9, SHMT2, SIM1, SIPA1, SIPA1L3, SIRPA, SIX2, SKA3, SLC12A2, SLC12A4, SLC12A7, SLC15A4, SLC16A2, SLC16A3, SLC1A4, SLC22A5, SLC28A1, SLC2A1, SLC2A3, SLC2A4, SLC35D4, SLC35F2, SLC37A3, SLC38A1, SLC43A2, SLC45A1, SLC45A4, SLC50A1, SLC6A3, SLC7A1, SLCO3A1, SLCO4A1, SLFN13, SMAD3, SMNDC1, SMYD1, SMYD2, SMYD4, SNX10, SNX19, SNX33, SOCS3, SORL1, SP1, SP8, SPAAR, SPAG17, SPAG4, SPAG9, SPATA13, SPC24, SPG7, SPIDR, SPINK13, SPIRE1, SQSTM1, SRCIN1, SRI, SRP9, SRSF10, SSBP4, SSH2, SSPN, ST3GAL2, ST3GAL5, STC2, STK11, STK32B, STK40, STN1, STOML1, STX1A, SUCLG1, SULF2, SULT2B1, SUN1, SVIL, SYBU, SYNPO, SYS1, TACC2, TAF7, TAGLN2, TANC1, TBC1D8, TCF20, TCF7L2, TCP11L2, TEX44, TFCP2L1, TFEB, TGFA, TGM2, THG1L, THRAP3, TICAM1, TIMP1, TINAGL1, TK2, TLE1, TLN2, TLR10, TM9SF4, TMC8, TMCC2, TMCO4, TMCO6, TMEM140, TMEM161B, TMEM171, TMEM176B, TMEM178B, TMEM209, TMEM232, TMEM243, TMEM248, TMEM265, TMEM91, TMPRSS13, TMSB10, TMUB1, TNFAIP8, TNFRSF19, TNFRSF1A, TNFSF9, TNIP1, TNK2, TNS1, TNS3, TNS4, TOB1, TOMM20, TOP1MT, TP53INP2, TP73, TPD52, TPI1, TPM1, TPPP, TRABD2A, TRADD, TRAF2, TRAPPC11, TRAPPC12, TRIB1, TRIB3, TRIM23, TRIM3, TRIM47, TRIM5, TRIM55, TRIM56, TRIOBP, TRPM8, TRPV4, TSC22D3, TSN, TSPAN32, TSPAN4, TSPAN9, TTC23, TTC29, TTC7A, TTYH3, TUBA1B, TUBB4A, TXNIP, TYK2, TYMP, UBC, UBE2D2, UBE2H, UBXN6, ULK1, UPP1, UQCRHL, UTP14A, VAC14, VAMP4, VASN, VCAN, VDAC1, VEGFA, VIM, VMA22, VSIR, VTCN1, WDR55, YBX3, YWHAQ, YWHAZ, ZBED8, ZBP1, ZBTB38, ZBTB7B, ZC3H12A, ZC3HAV1L, ZCWPW1, ZFAT, ZFHX3, ZMYND8, ZNF19, ZNF3, ZNF320, ZNF366, ZNF395, ZNF486, ZNF608, ZNF611, ZNF628, ZNF704, ZNF775, ZNF83, ZNF888
Column: 41467_2023_37211_MOESM5_ESM.xlsx-5_Tumor_vsPT_up_DAPs-Gene
Caption: by leveraging snRNA-seq, snATAC-seq, bulk RNA-seq, and proteomics data (Supplementary Fig. 2a). We identified **3**  Supplementary Data 3

Genes (216): ABCC4, ABHD14A-ACY1, ABHD14B, ABHD5, ACAA1, ACBD4, ACSF2, ACVR1C, ACY1, ADAMTS13, ADAMTS9, ADGRG1, AGXT, AKT2, ALDOB, AMN, ANO10, ANO5, APOE, AQP1, ARHGEF17, ARHGEF3, ASS1, AZGP1, BAG3, BCR, C13orf42, CAND2, CAPN3, CAPN7, CCDC12, CCDC13, CDC25A, CDH23, CDK18, CES3, CHDH, CMC1, CMTM7, CMTM8, CNTN4, CRELD1, CRTAP, CSNK1D, CSRNP1, CTDSP1, CTNNB1, CYTH4, DCP1A, DGKZ, DHX30, DISP1, DLEC1, DPH3, DUSP7, DZIP1, EIF1B, EMC3, EMX1, EPB41L1, ERBB2, ESYT3, ETNK2, EVPL, FERMT1, FGFR3, FLNB, FRMD1, GDF7, GIT1, GLB1, GLYCTK, GMNC, GMPPB, GNAI2, GPD1, GPD1L, GPX1, HDAC11, HPD, HYAL1, HYAL2, IFRD2, IGF2BP2, IGSF11, INPPL1, IP6K1, IP6K2, ITIH4, JDP2, JMY, JUP, KALRN, KCNQ1, KHDRBS2, LAPTM4A, LHX4, LRRC37A3, LRRFIP2, LSM3, MAGI1, MANF, MAP4, MISP, MKRN2, MON1A, MTFMT, MYL3, MYO7B, MYRIP, MYZAP, NCKIPSD, NDUFAF3, NEK10, NGLY1, NKIRAS1, NOL11, NOX4, NPRL2, OGG1, PACSIN1, PALM, PALM3, PAPPA, PAQR5, PAQR7, PARM1, PDCD6IP, PDE10A, PEPD, PFKL, PKDCC, PLCD1, PLEKHG3, PLPP4, PRICKLE2, PRKCD, PRR5, PSAT1, PSMD1, PTBP1, PTH1R, PTPRF, RAB11FIP5, RAB15, RAB3IL1, RABL6, RAF1, RASSF10, RBM15B, RBM6, RBSN, REC8, RNF183, RPUSD3, SACM1L, SARDH, SCAP, SCNN1D, SEC13, SEMA3B, SIGIRR, SLC13A3, SLC16A13, SLC22A12, SLC22A2, SLC22A23, SLC22A8, SLC25A42, SLC25A47, SLC26A6, SLC44A4, SLC4A7, SLC5A2, SLC6A6, SLIT2, SMTN, SNAP29, SNCA, SNRK, SNX29, SOD3, SOX13, SS18L2, STIMATE-MUSTN1, STT3B, SUPT6H, SUSD2, TASOR, TATDN2, TGFBR2, TGOLN2, TIGD3, TJP3, TKT, TLL2, TMBIM1, TMPRSS2, TNFAIP1, TOB1, TRIM71, TRNT1, TSKU, TTYH3, TUBGCP3, UBE2E2, UBP1, ULK3, ULK4, UNC5CL, VDR, VGLL4, WDR6, WDR82, ZNF582, ZNF621
Column: 41467_2023_37211_MOESM5_ESM.xlsx-6_Tumor_vsPT_down_DAPs-Gene
Caption: by leveraging snRNA-seq, snATAC-seq, bulk RNA-seq, and proteomics data (Supplementary Fig. 2a). We identified **3**  Supplementary Data 3

Genes (365): ABCC3, ABHD12, ABHD14A, ABR, ABTB2, ACAA1, ACAP1, ACTB, ACVR1C, ACY1, ADAMTS10, ADAMTS3, ADRM1, AGPAT2, AHNAK, ALDOC, ANGPTL4, ANO10, ANO5, ANXA2, APBB1IP, APOLD1, AQP1, ARF3, ARHGEF16, ARHGEF3, ARHGEF37, ARRDC2, ASPHD1, ATP2B4, ATP8B3, BACH2, BBC3, BCAR1, BHLHE41, BIN1, BIRC3, BLOC1S1, BRD8, BST2, C19orf81, C1S, CA9, CASP8, CAST, CAV1, CAV2, CAVIN3, CCDC12, CCSAP, CCT5, CD63, CDC20B, CDC25A, CDC7, CDCA3, CDCA7L, CFL1, CHD1, CHLSN, CIMAP1B, CIT, CLN3, CMC1, CMTM7, CNOT12, CNTN4, COL23A1, COQ8B, COX7C, COXFA4L2, CP, CPAMD8, CPNE8, CRELD1, CRY2, CTDSP1, CUEDC1, CUL4B, CXADR, CXCL2, CYB561D2, CYREN, DCP1A, DDX11, DELE1, DGKD, DHRS3, DIAPH1, DIXDC1, DMGDH, DNAJB1, DNAJB6, DNASE2, DNMT1, DOC2A, DOCK11, DUSP7, DZIP1, E2F8, EDC4, EGLN2, EHD1, EIF2S3, EMC3, EML2, ENKUR, ENO2, EPS8L1, ERGIC1, ETNK2, EVA1C, EVPL, FAAP20, FABP6, FAH, FBXO17, FBXW11, FERMT1, FLNA, FMN1, FOLR1, FOSL2, FOXP2, FXR1, GATM, GDF7, GIN1, GLB1, GLYCTK, GNA13, GNB2, GPC1, GPD1, GPD1L, GPX1, GSE1, HDAC7, HES4, HIGD1A, HINT1, HIP1, HIPK2, HK1, HK2, HLA-F, HMMR, HSF4, HUS1, HYAL1, HYAL2, ICAM1, IFRD2, IGF2BP2, IGSF11, INPPL1, INTS3, IP6K2, IRF2BP2, IRX3, ITIH4, JADE2, JAK3, KCNK3, KLF2, KLF7, KMT2D, KRT8, LMNA, LOX, LRP1, LRRFIP2, LTBP4, MAFF, MAFK, MANF, MAP1LC3B2, MAP3K6, MAP3K8, MATR3, METTL2B, MGAT1, MON1A, MORC4, MT2A, MTX1, MUC1, MUC3A, MVP, MX1, MXI1, MYADM, MYC, MYL6B, MYO7B, N4BP3, NCKIPSD, NCOR2, NDE1, NDUFA2, NDUFAF3, NEK10, NEMP1, NFE2L3, NFIC, NGLY1, NIPA1, NNMT, NOX4, NQO2, NR3C1, NRN1L, NUP62, NUPR1, OAS3, OBSCN, OGG1, ORAI2, PAG1, PALM3, PAN2, PBX4, PCDH1, PDCD6IP, PDLIM1, PERP, PFKFB3, PFKP, PGGHG, PHKA2, PHPT1, PKM, PLCB1, PLEC, PLEKHG6, PLOD2, PLPP4, PMAIP1, POLR3B, PPFIA4, PPP1R3D, PRKCD, PRSS16, PSD4, PSMA1, PTH1R, PYM1, RAB11FIP3, RAB3IL1, RARRES2, RASAL1, RASSF1, RASSF4, RBSN, RCAN3, RETREG1, RHOG, RIF1, RIT1, RNF227, RPUSD3, RRAD, S100A10, S100A11, S100A2, S100A4, SACM1L, SARDH, SBNO2, SCAP, SCNN1D, SEMA3B, SEMA5B, SERPINE1, SERPING1, SERPINH1, SHC1, SHMT2, SIGIRR, SIPA1L3, SKA3, SLC12A4, SLC16A3, SLC22A23, SLC22A5, SLC2A4, SLC38A1, SLC44A4, SLC4A7, SLC50A1, SLC5A2, SLC6A3, SLC6A6, SLC7A1, SLCO4A1, SLIT2, SOCS3, SPAG17, SPAG4, SPINK13, SQSTM1, SRCIN1, SRI, SS18L2, SSBP4, STC2, STK40, SUCLG1, SUSD2, SYBU, TAGLN2, TASOR, TATDN2, TCP11L2, TFPT, TGFBR2, TICAM1, TLL2, TMCO6, TMEM171, TMEM176B, TMEM232, TMEM243, TMEM248, TMSB10, TMUB1, TNFSF9, TOP1MT, TOP2B, TPI1, TRABD2A, TRAF2, TRIB3, TRIM5, TRIM55, TRNT1, TSPAN4, TTC7A, TYK2, TYMP, UBC, UBE2D2, UBE2E2, UBP1, UBXN6, VAMP4, VASN, VEGFA, VGLL4, VIM, WDR55, WDR6, WDR82, XPC, YBX3, ZBED8, ZBTB38, ZC3H12A, ZC3HAV1L, ZFAT, ZNF3, ZNF320, ZNF486, ZNF83, ZNF888
Column: 41467_2023_37211_MOESM5_ESM.xlsx-7_Motifs_mapped_to_DAPs-Gene
Caption: by leveraging snRNA-seq, snATAC-seq, bulk RNA-seq, and proteomics data (Supplementary Fig. 2a). We identified **3**  Supplementary Data 3

Genes (13): HIF1A, HSF2, KLF9, MXI1, NEUROD1, NFKB1, NFKB2, RBPJ, REL, RELA, SREBF2, TBXT, ZNF75D
Column: 41467_2023_37211_MOESM5_ESM.xlsx-7_Motifs_mapped_to_DAPs-motif_name
Caption: by leveraging snRNA-seq, snATAC-seq, bulk RNA-seq, and proteomics data (Supplementary Fig. 2a). We identified **3**  Supplementary Data 3

Paper: PMC10042888 (part 4 of 4)
